Paper: PMC11280140
Gene lists read by software from the paper's tables and supplementary files (Rummagene). Names were converted to human gene symbols, whatever the organism studied; row order is not kept.

Column: pone.0306220.s006.xlsx-cluster1-gene
Genes (96): AP1S2 NRXN1 MZT2B MARCKSL1 MAP2 TSPAN13 PPP1R14B SPINT2 DLL3 DLX5 YBX1 TFF3 FXYD6 CENPV PTPRZ1 TAGLN3 KRT8 SNRPD1 TUBB2B ZNF428 TUBB2A ELAVL4 GAPDH SCG3 H3-3A SRSF9 BEX3 RCN2 TNNT1 ASCL1 CRMP1 TUBA1A TUBA1B PAFAH1B3 SEC61G PCSK1N DLK1 KRT18 EPCAM STMN2 PEG10 CRABP1 GSTP1 SDC1 LSM4 HES6 NDUFB11 KRT19 BEX1 NFIB TLE5 MLLT11 SEC11C TTC3 JPT1 HMGN2 MIF GNG4 SYT1 GRP CKB SUMO2 STMN1 MEIS2 H1-10 ELAVL3 IGFBP5 BNIP3 MCM7 RPS4Y1 GNG3 ISL1 YWHAQ TTC9B CD24 HDAC2 UQCRH ACTG1 DCX IGFBP2 RBP1 MEST ENO1 TMSB15A MDK WFDC2 PRDX2 SOX4 TUBB CLDN3 SOX11 UBE2S CHCHD2 CARHSP1 CELF4 MAP1B

Column: pone.0306220.s006.xlsx-cluster2-gene
Genes (98): CDKN1A HSPA6 FCGRT SRGN CD74 GPR183 CYBB HLA-DRB1 OTUD1 HAMP FCER1G OLFML3 PPP1R15A CCL2 MS4A7 CCL20 NR4A3 HLA-DMB ZFP36L1 CX3CR1 VSIG4 MS4A4A KCTD12 CH25H TREM2 GPNMB MSR1 DAB2 RGS1 CTSB HLA-DMA CD14 IL1B GRN NFKBIA HSPH1 OLR1 PLIN2 BAG3 KLF2 IER5 C1QC APOC1 C3 SLCO2B1 MAFB SGK1 NPC2 KLF6 CCL4L2 C1QB PSAP CCL3L3 CXCL3 IL1RN PLEK MFSD1 MAF HLA-DPB1 SAT1 PLXDC2 TNF ALOX5AP GPX1 SERPINB9 AIF1 HSPA1B MS4A6A LPAR6 TYROBP NR4A2 HLA-DPA1 CTSS CCL4 HSPA1A HLA-DQA1 FTL CCL3 FCGR2A BHLHE41 LILRB4 LAPTM5 HBEGF CD163 HLA-DRA FYB1 CD84 FCGR3A SPP1 IER3 SERPINE1 APOE RNASET2 CD83 CSF1R C1QA CCL3L1 HMOX1

Column: pone.0306220.s006.xlsx-cluster3-gene
Genes (100): PRDX2 AURKB CDC20 PCNA TUBB2B PBK TMPO CLSPN CENPF H4C3 ARL6IP1 SAE1 PSIP1 CALM2 UBE2C TUBB4B USP1 PLK1 GTSE1 CDKN2D CKS2 KIF2C PTTG1 RRM2 DEK PIMREG NUF2 ZWINT KIF22 H3-3A NDC80 CDCA5 TUBA1B ACYP1 MAD2L2 SAC3D1 KIF4A HMGN2 CKS1B SNRPD1 NUSAP1 H1-10 DCTN3 MKI67 EZH2 FAM111B CENPE ASPM KPNA2 CDKN2C SMC2 UBE2T H1-2 MAD2L1 MELK CDK1 SIVA1 DDX39A CDKN3 KIFC1 TUBB CDCA8 DLX5 TPX2 TYMS BEX3 H2AZ2 PAFAH1B3 BIRC5 RNASEH2A HMGB2 H2AZ1 CKAP2L DLGAP5 CCNB2 DBF4 CKAP2 CCNB1 SMC4 ASRGL1 H2AX SGO2 TOP2A CENPU ECT2 PRC1 STMN1 HMGB3 DTYMK HMGB1 SPC25 FBXO5 CCDC34 JPT1 PEG10 UBE2S CENPA ASF1B HJURP RHEB

Column: pone.0306220.s006.xlsx-cluster4-gene
Genes (99): MMP24OS SLC34A2 SRD5A3 JTB SELENOM SPTSSA STEAP4 S100A9 SFTPA1 BST2 CLDN4 ERO1A CSTB ATP1B1 RAB11FIP1 RPL36AL TMC5 SPRR1B UQCR10 FTH1 FGG RPL8 CDC42SE1 KRT19 CXCL17 PHKG1 IFI27 TIMM13 C1orf56 SFTPA2 SLC22A31 S100A10 MGST1 MT1E RPL12 CLDN7 TXN GPRC5A S100A14 SFTA2 S100A2 FXYD3 AZGP1 B4GALT1 RPS15A RPS14 TXNDC17 CRABP2 KDELR2 CEACAM6 SMIM22 RPL10 EEF2 ARF6 SPRR2D VSIG1 AREG GUK1 SCGB3A1 NAPSA AGR2 NBEAL1 S100A13 OCIAD2 PDZK1IP1 VAMP5 RPS2 RPS18 RPL13 ANXA2 ELOB KRT8 MT2A TMSB10 TM4SF1 MUC1 KRT7 ATP5F1E PRELID1 S100A6 COXFA4L3 TCIM ELF3 FAM177A1 VAMP8 UBA52 KRT18 RPS23 SLPI LGALS3 CTNNB1 RPL18A FGB CYB5A ALDOA PPP1CB RACK1 SDC4 SPINK1

Column: pone.0306220.s006.xlsx-cluster5-gene
Genes (97): AIF1L TTLL7 SLC44A1 GPM6B FEZ1 TRIM2 SLC12A2 TF TSC22D4 CDKN1C FAM107B PLEKHB1 PLP1 APLP1 ENPP2 GJB1 S100B UGT8 PIP4K2A IGSF8 TPPP QKI CSRP1 RAPGEF5 APOD SECISBP2L PTGDS CBR1 MBP HSPA2 EFHD1 SORT1 CLDND1 GNAO1 CRYAB SPOCK3 ANLN SLC24A2 KLK6 ERMN MAG BCAS1 GAS7 CNTN2 EDIL3 TMEM151A RNASE1 PTPRD LAMP2 FGFR2 ELOVL1 OPALIN SLC48A1 MAP7 CAMK2N1 AMER2 CLDN11 NKX6-2 CDK18 PCDH9 SLAIN1 ARHGAP23 KCNMB4 MYLK TMEM144 CA2 ENDOD1 PPP1R14A DPYSL2 MAP1A SIRT2 LANCL1 LHPP LARP6 PLLP ANKS1B GPRC5B MAL QDPR FAIM2 PMP22 CNP ZDHHC9 MYRF GSN STMN4 CERCAM SHTN1 SCD MOG CARNS1 MOBP APP CNDP1 FA2H PLAAT3 ABCA2

Column: pone.0306220.s006.xlsx-cluster6-gene
Genes (98): DUSP4 TPT1 NOP53 RPS15A TSC22D3 KLRB1 BTG1 RPS6 LCK MYL12A RPS25 RPLP2 CD52 RPS12 BATF CD27 RPS28 RPL30 ELF1 IL2RA ACAP1 CREM RPS17 RPS10 IL32 LTB RAC2 RPL32 ARID5B RPL26 RPL21 B2M IFITM1 TXNIP CORO1A RPL23A RPS27 ZFP36L2 FXYD5 RPL13A ANXA1 CYTIP HCST RPS3 RPL36A STK17B TIGIT GMFG EEF1D NCOR2 CD37 CD3E FYB1 RPSA ISG20 RPS4X CCR7 RPL13 SPOCK2 RPL28 HLA-C DDIT4 HLA-B ETS1 CD7 HLA-A EEF1A1 RPL9 ARHGDIB RPL34 CD3D TRAT1 RPL14 TNFRSF18 TNFRSF4 CD247 SAMSN1 RPL41 CD3G RPS29 ICOS CD69 S100A4 IL7R ICAM3 CRIP1 BIRC3 RPL3 IL2RG CTLA4 RPL17 PTPRC RHOH CD53 CXCR4 GIMAP7 CD2 CD48

Column: pone.0306220.s006.xlsx-cluster7-gene
Genes (89): NNAT GADD45G CETN2 ATP5MC2 NIPSNAP2 CFAP144 AK1 SEM1 GATM AGT ATP5ME PABPC1 COX7C CAPS GJA1 CFAP90 RACK1 UQCRQ CFAP276 SPAG1 TCEAL4 MT3 ATP5F1E TCEAL9 NTRK2 RPS27L SPMIP6 STMP1 ETV1 PCP4 TMT1A KIF9 TBCA CBX3 BEX1 ATP5MJ ATP5MC3 ATP5F1B COPS9 CFAP210 GFAP FAM229B SCRG1 UQCRB FAM107A ATP5MK HSPB8 IK ADGRG1 CLU LRRIQ1 MT-ND4L DTNA OLIG1 ELOB SCG3 CIMAP3 ROMO1 NME5 ATP5IF1 BEX3 SOX2 HOATZ ATP1A2 ATP5F1A ATP5MG HES1 RSPH1 PIERCE1 LRRC28 ATP5PO MT-ATP8 SELENOW ATP5PF MNS1 LARP7 ATP5MF EMP1 AQP4 ATP5PD DSTN CCN2 CCDC146 GPM6A RBMX PCSK1N CCDC181 SUCLG1 DRC9

Column: pone.0306220.s006.xlsx-cluster8-gene
Genes (96): GMFG IKZF3 CORO1A SH2D1A CTSW FYB1 CD48 LAG3 CD27 IFNG APOBEC3G RPS27 LCK B2M MYL12A CD8A STK17B ISG20 IL2RG HCST CD2 RPL41 DUSP4 CST7 RPL21 GZMA CCL5 PSME1 IL7R DUSP2 CD96 GZMM CD8B TNFAIP3 IFITM1 RPS15A CD52 STK17A RPL30 LSP1 CREM GIMAP7 PYHIN1 COTL1 ELF1 LCP1 PRF1 HLA-B RAC2 CD3D CD7 HLA-C GZMH NKG7 CLIC3 HLA-A PTPN22 SLA EEF1D CYBA PSMB9 KLRB1 ARHGDIB HLA-F CD3E TSC22D3 IL32 EVL S100A4 GNLY PTPRC NCOR2 RGCC CXCR4 RPS29 CD69 CRTAM ETS1 CD247 BTG1 TRAT1 RPL23A XCL2 PLAAT4 ACAP1 GZMK CYTIP SH3BGRL3 GZMB CRIP1 TUBA4A CD3G KLRD1 CLEC2B ZFP36L2 RUNX3

Column: pone.0306220.s006.xlsx-cluster9-gene
Genes (94): FYN DDX17 PTMS REV3L NKTR MAP2 SPTAN1 VPS13C PAXBP1 SORL1 SFPQ POGZ GOLGB1 PRRC2A AKAP9 TNRC6A SPAG9 SSR4 CELF2 ARIH1 GOLGA4 MDM4 RRBP1 DST ANKRD12 NUFIP2 PNISR YME1L1 CHD7 RBM5 WSB1 SRSF11 EIF4G3 SYNE2 MACF1 SRRM2 RBBP6 NOVA1 TAOK1 UPF2 CCAR1 BOD1L1 BPTF ANKRD36C TSPYL2 ARGLU1 BIRC6 SUGP2 SMG1 MARK3 CPSF6 CPEB4 ASH1L JMJD1C NCAM1 AAK1 RBM6 PRRC2C CCNL2 TIAL1 ATF7IP WAC CREBZF PRP4K PPP1R10 HSPH1 KMT2A SETD5 AKAP13 KMT2C ATN1 OGA KDM5A ZRANB2 ZBTB20 MSI2 ARHGAP21 CCDC88A TUT4 XBP1 CMC2 PFKFB3 RBM25 LUC7L3 RSRP1 CHORDC1 N4BP2L2 USP15 CCDC14 EML4 IPO9 ATM FUS TCF25

Column: pone.0306220.s006.xlsx-cluster10-gene
Genes (98): MGP MYO1B SDC2 SPARCL1 FN1 CD59 C1R COL6A2 PRELP SERPINF1 COL18A1 COL3A1 TINAGL1 ARHGAP29 SPARC UACA PCOLCE NID1 THY1 COL4A1 LHFPL6 GNG11 PPP1R14A MFGE8 ID3 PLAC9 CYP1B1 LUM ISLR IGFBP2 IGFBP7 TFPI TPM2 CCN1 IFITM1 SMOC2 MCAM IFITM3 DKK3 COL5A2 FRZB CAV1 COL6A1 NNMT PLXDC1 LAMA4 VIM CFH SELENOM EPAS1 SERPING1 APOD CCN2 SPON2 TAGLN ASPN IGFBP4 DCN C11orf96 NR2F2 CCDC3 TPM1 MYL9 PDGFRB COXFA4L2 ITGA1 RGS5 BGN S1PR3 FBLN1 CTHRC1 ATP1A2 EPS8 LGALS1 C1S DSTN TIMP3 FILIP1L NOTCH3 SERPINH1 COX7A1 SOD3 COL4A2 CALD1 HIGD1B COL1A1 TIMP1 FSTL1 COL6A3 CCDC102B GGT5 COL1A2 MXRA8 IGFBP5 ACTA2 ITGB1 CD248 ADIRF

Column: pone.0306220.s006.xlsx-cluster11-gene
Genes (96): FAM181B PTMS DPYSL3 DDR1 SYNM ATP1A2 NFIX SCD5 QKI TNC MAP2 PTPRZ1 NCAN CNN3 ITM2C OLIG2 NR4A2 GPM6A LSAMP SOX6 ETV1 ATN1 MT3 SYT11 CNTN1 SCRG1 TSPAN3 EGFR TSPAN7 GAP43 AGT C1QL1 RAB31 BCAN BEX3 NES MAGED1 CADM2 GFAP GOLM1 RGMA NTRK2 PLPP3 PMP2 ZBTB20 DBI DPP6 GRIA2 LUZP2 AQP4 OLIG1 ITGB8 PDGFRA SCG3 DTNA DCLK2 GPM6B FABP7 CCND2 LRP1 S100B HEY1 TIMP2 NFIA SOX9 ADGRG1 CSPG5 TTYH1 EGR1 DTX3 SERPINE2 NOVA1 SOX8 CBX5 SDC3 NRCAM ID4 TNR SEMA5A PEA15 SPARCL1 GATM CCDC80 SLC1A2 LIMA1 MTSS2 CLU CHI3L1 NCAM1 MMP16 SOX2 BAALC MT-ND6 ATP1B2 PTN FXYD6

Column: pone.0306220.s006.xlsx-cluster12-gene
Genes (94): SLA FGR TREM1 RIPOR2 HCAR2 YPEL5 TRIB1 CXCR1 YPEL3 DUSP1 CLEC4E CTSS ITGAX AQP9 LYN MXD1 LCP1 CXCL8 SMAP2 CXCL1 ALPL MNDA R3HDM4 ZYX GCA PTPRC SAT1 VSIR XPO6 GLUL SPI1 FFAR2 HCLS1 NAMPT PFKFB3 CXCR2 NCF2 VASP RGS2 MME PTGS2 MBOAT7 KDM6B IVNS1ABP CD55 SERPINA1 BTG2 CMTM2 S100A8 RNF19B VNN2 SOD2 PHACTR1 FPR1 ACSL1 SDCBP CSF3R OSM EVI2B WAS ALOX5AP CSF2RB MYO1F G0S2 BCL2A1 CEBPB SELL PLAUR BASP1 SLC25A37 IL1R2 ADAM8 MCL1 S100A9 FYB1 HLA-C HLA-E PROK2 C5AR1 LITAF LILRB3 PPIF PLEK FCGR3B IFITM2 PTPRE ADM SRGN RNF149 NIBAN1 TMEM154 RAC2 SLC2A3 TAGAP

Column: pone.0306220.s006.xlsx-cluster13-gene
Genes (96): H3-3B BNIP3 RPS11 MRPL18 BEX3 PTMA SF3B6 NRXN1 SH3BP4 NOP53 TXNL1 DDIT4 BUD31 RPL10 EIF3L RPL36A CRABP1 RPL17 TRMT112 HSP90AB1 SERPINH1 RPS19 HSPA1A ID3 RPSA TCEAL9 MIF KRT10 CACYBP RPS3 ZNF428 DHPS CDCA7 RPS17 CCT8 ZFAND2A TRA2B TTC9B TRMT10C CCT4 ERH HSP90AA1 RPS4Y1 CITED2 TCP1 STMN2 RPS25 HSPA6 DNAJA1 TMSB15A MEST EIF4A1 CCNB1IP1 CDKN2C DNAJB6 PEG10 UBB EIF4A2 RPS15 RPS4X FAU RPS7 RPL28 ISL1 SNRPB KHDC4 SNRPD1 RPS28 RPL35A HSPE1 PPP1R2 RPL13A CLDN3 SRSF7 RPL3 RPL18 YBX1 HSPB1 RPS27A EIF1 HILPDA RPL24 RPL21 RPL23A MTHFD2 DLX5 DGUOK DNAJB1 UBC SUMO2 ID2 JUN TAF1D RPS9 RPS5 CHORDC1

Column: pone.0306220.s006.xlsx-cluster14-gene
Genes (97): CD59 ITGA6 MGP TMEM204 WWTR1 COL4A1 APOLD1 TIE1 COL4A2 NHERF2 SEC14L1 MT2A HEG1 PTPRB IFITM3 CXCL12 IGFBP7 RAMP3 VWF ABLIM1 CLDN5 ESAM INSR EMP1 SLC7A5 ROBO4 FCN3 CD34 EDN1 SPTBN1 IFI27 APP CAVIN2 ABCB1 TM4SF18 TM4SF1 HLA-E SLC38A5 TSC22D1 ANGPT2 ABCG2 ADGRF5 EPAS1 SPARCL1 LMO2 PLVAP RHOC RGCC PALMD VIM KDR TGM2 CRIP2 DUSP6 CD93 ADAMTS1 CALCRL VWA1 ADGRL4 ID3 EMCN HSPG2 PODXL CA2 CLEC14A FKBP1A SPOCK2 ID1 A2M MFSD2A HES1 SPRY1 ENG PRSS23 ARHGAP29 CCDC85B CYYR1 RAMP2 DIPK2B FLT1 ITM2A HYAL2 CDH5 TIMP3 CCN2 GNG11 ESM1 SPARC EGFL7 IGFBP3 FAM107A ITGA1 SLC2A1 STC1 PECAM1 NPDC1 BCAM

Column: pone.0306220.s006.xlsx-cluster15-gene
Genes (94): TPT1 HLA-DPB1 BANK1 ARHGDIB RPL39 CD79A RPL41 CTSS FXYD5 CD37 FGL2 HLA-DQA1 HLA-DMA MAP3K8 RPL13A RPL27A STK17B CD52 CTSH GAPT CD83 CXCL16 AIF1 LAPTM5 LY86 NR4A3 RPS20 PABPC1 HERPUD1 CD69 RPS27 HLA-DOA MS4A1 CYBA AREG REL IRF8 RGS1 RPL32 CST3 GPR183 RPS28 EZR EVI2B RPL21 LST1 RPLP2 DUSP5 ZNF331 NR4A2 CCR7 MS4A6A RPL34 RPS24 LTB RPS23 YPEL5 RPS8 RNASE6 SAMHD1 SERPINB9 RPL31 HLA-DPA1 CPVL CORO1A HLA-DQB1 BIRC3 LSP1 HLA-DRA RPS12 CD74 RPS13 RPS29 CD53 COTL1 MEF2C RPL11 CD48 SPIB CXCR4 SMAP2 RPS10 EEF1B2 CD86 EEF1A1 CD79B PLAC8 RPL26 RPS6 RPL4 HLA-DQA2 C1orf162 HLA-DMB HLA-DRB1

Column: pone.0306220.s007.xlsx-cluster1-gene
Genes (98): TACSTD2 SELENOM MIF ELF3 KRT18 S100A6 RPL30 TSTD1 EIF3H TRPS1 SCGB2A2 MGP PPIB CLDN4 MT1G H3-3A CD24 C19orf33 S100A1 LXN AGR2 POLR2L TFF3 SMS KRT19 SLC39A6 FTH1 RPL41 AGR3 RPL36A KRT15 LASP1 AATF S100A14 MT1E GRB7 S100P GAPDH ELOB CYB5A NUPR1 CP MIEN1 CRIP1 RPL23 TMED3 RARRES1 WFDC2 DDX52 ZG16B BLVRB PPP1R1B STARD10 SQSTM1 SERF2 MDK MRPL45 ADIRF CIB1 ERBB2 S100A13 TCIM H1-2 METRN CA12 UQCRFS1 CITED4 SMIM22 CRABP2 RPS17 SCGB2A1 CISD3 SLC7A2 MUC1 DSP SPINT2 S100A10 SYNRG SLPI XBP1 SCGB1D2 COPS9 AZGP1 COX6C H2AJ CDK12 RACK1 FXYD3 GATA3 PPDPF PSMB3 ALDOA IGFBP5 RPL19 MGST1 ATP5F1E CLDN3 KRT8

Column: pone.0306220.s007.xlsx-cluster2-gene
Genes (98): LAPTM5 CTSS NR4A3 PLIN2 CCL2 SPP1 SGK1 TYROBP KCTD12 IL1RN CCL3L1 PPP1R15A CDKN1A TNF CSF1R ID2 BAG3 SERPINE1 APOC1 KLF2 HMOX1 MSR1 VSIG4 DUSP1 CD69 DNAJB1 MS4A7 SLCO2B1 HSPA1A IER5 C1QB AIF1 CX3CR1 NPC2 HSPH1 SRGN HLA-DMB HLA-DPB1 ITGB2 PLEK OLR1 GPX1 OTUD1 HLA-DMA PLXDC2 IL1B MAFB FCGR3A SERPINB9 KLF6 HSPA1B ZFP36L1 CD163 HLA-DQA1 ALOX5AP CCL3 CD83 HLA-DRB1 RGS1 LILRB4 ZNF331 RNASET2 FTL HLA-DQB1 CYBB ZFP36 CTSB NFKBIA CCL4 CD74 HLA-DPA1 FCGR2A HBEGF HLA-DRA LPAR6 APOE MAF C1QA MS4A4A SAT1 CXCL2 NR4A2 CH25H CCL4L2 HSPA6 OLFML3 C3 MS4A6A C1QC CCL3L3 GPR183 PSAP HAMP TNFAIP3 NFKBIZ FCER1G CD14 TREM2

Column: pone.0306220.s007.xlsx-cluster3-gene
Genes (97): RPL5 NRXN1 KRT7 AARD DMAC1 PTPRZ1 PMP2 DBI HES6 GPM6A MT-CO2 ASCL1 NCAM1 PTN TCF4 NR2C2AP OLIG1 ZEB1 PFN2 RPL8 FERMT1 LSAMP SOX8 GRIA2 TUBB2B MLLT11 LSM4 SCG3 LDHB MMP16 SERPINE2 CDKN2A SRI CKB DLL3 SF3B6 GAL PDGFRA TM4SF1 CRABP1 MYC SOX2 SOX6 UBA52 ADGRG1 TUBA1A STOML2 NDUFA13 SOX11 SCRG1 PTMS RPL35 NDUFB9 RPS10 SCD5 SERBP1 ZBTB20 UCHL1 DSEL TXN LIMA1 RPL18A VCAN PCSK1N DPYSL3 TCF12 MT-CO3 CCND2 DCX MT-ATP8 SIGMAR1 LAPTM4B ETV1 MFGE8 KXD1 RPS6 NFIX MAP2 MARCKS FXYD6 UQCRH RPS15 CD24 SOX4 FABP5 SMOC1 BEX1 NFIB RAB3IP BEX3 OLIG2 NKAIN4 BCAN ACTG2 GADD45G CALML5 NOVA1

Column: pone.0306220.s007.xlsx-cluster4-gene
Genes (99): TPX2 CKAP2 LSM4 TUBB DTYMK H2AZ1 HMGN1 CDKN2A UQCRH SMC4 MAD2L1 RPS15 KRT7 MED30 RPL35 RPS10 DNPH1 CCNB1 PTMA GTSE1 JPT1 NR2C2AP SNRPE HMGN2 PERP LSM5 ACTG2 UBE2S TOMM5 RRM2 NDUFB9 PSIP1 ASPM CLSPN CENPW DUT GGH MFGE8 TMPO TOP2A PCLAF TUBA1B CALM2 UBA52 CENPF SERBP1 CENPU CDK1 H2AZ2 CALML5 KXD1 STOML2 CRABP1 HMGB1 BIRC5 SMC2 HMGB2 RAD21 PBK CENPE CCNB2 TUBB4B ILF2 RPL18A TXN KPNA2 DEK NDUFA13 CAPS PRC1 RPS6 CKS2 STMN1 KIF2C MKI67 NUF2 RPSA TMEM106C AARD H4C3 UBE2C ANP32E CDC20 CKS1B CKB AURKA ARL6IP1 UBE2T EPCAM PLP2 CDKN3 ATAD2 RPL8 RANBP1 PTTG1 GAL NUSAP1 NUCKS1 USP1

Column: pone.0306220.s007.xlsx-cluster5-gene
Genes (97): C1R CAV1 ATP1A2 MYL6 SERPING1 PRSS23 LMNA PLXDC1 IGFBP7 SERPINH1 SPARC TPPP3 FILIP1L CAVIN3 CD248 MMP9 LGALS1 MMP11 UACA EPS8 MYL12A RGS5 PDGFRB SPARCL1 ANXA6 TPM2 FN1 HES4 CPE IBSP FSTL1 SPON2 SOD3 FRZB VIM TAGLN CLIC1 PPP1R14A COL6A1 GGT5 MCAM NOTCH3 COL1A1 COX7A1 THY1 BGN STOM ACTA2 CCDC3 SDC2 TFPI PCOLCE MXRA8 GJA4 LAMA4 CALD1 ISYNA1 COXFA4L2 MYO1B DCN TPM1 LHFPL6 TGFB1I1 CYBA COL1A2 TIMP1 NNMT PLAC9 ITGA1 IGFBP4 PDLIM1 COL5A2 FBLN1 HIGD1B PGF COL6A2 EPAS1 MYL9 IFITM1 MGLL COL4A1 ITGB1 TIMP3 LUM EHD2 NID1 CCDC102B TINAGL1 COL18A1 NR2F2 ID3 ISG15 DKK3 C11orf96 COL3A1 COL4A2 IFITM3

Column: pone.0306220.s007.xlsx-cluster6-gene
Genes (97): SCD ABCA2 LANCL1 CARNS1 FAIM2 PPP1R14A ANLN S100B APP SLC48A1 AIF1L PCDH9 MAP1A RTN4 BCAS1 ARHGAP23 SCD5 KCNMB4 APOD SLAIN1 CERCAM PLLP STMN4 CRYAB FA2H TPPP FMNL2 GSN OPALIN TF SECISBP2L MAP7 HSPA2 CNP KIF1A DPYSL2 RTN3 GAS7 CNTN2 QDPR PMP22 NCAM1 SLC44A1 MYRF LAMP2 PLP1 APLP1 TTLL7 ENPP2 SLC12A2 CLDND1 MAL PTPRD AMER2 SORT1 SYT11 TMEM151A GPM6B PLAAT3 CSRP1 LHPP CLDN11 SLC24A2 NKX6-2 SIRT2 GPRC5B EDIL3 ENDOD1 SPOCK3 SHTN1 FGFR2 PLEKHB1 PTGDS FAM107B MOG FEZ1 TRIM2 CAMK2N1 RNASE1 UGT8 RAPGEF5 ERMN CDK18 TSC22D4 GNAO1 MOBP MBP CNDP1 MAG ANKS1B PIP4K2A ELAVL3 KLK6 ZDHHC9 ATP1B1 QKI TMEM144

Column: pone.0306220.s007.xlsx-cluster7-gene
Genes (88): LRRIQ1 PCP4 COPS9 ATP5MF FAM229B GFAP SEM1 ATP5MC2 CFAP90 ATP5PD RSPH1 CLU ATP5MG FAM107A SPAG1 ATP5ME DTNA RACK1 CKB CAVIN1 CFAP144 NFIA SPMIP6 ATP5F1A ANXA1 MT3 HMGN2 KIF9 CCDC181 RDX ATP5MJ CCDC146 CFAP210 SOX2 ATP5F1E ATP5IF1 ATP5PO TMT1A ATP5PF MNS1 GPM6A MT-ATP8 ROMO1 BEX1 HES1 CA3 BEX3 CDO1 RBMX CETN2 GMNN GJA1 HOATZ ATP1A2 TCEAL2 IK GATM C11orf58 GADD45G HSPB8 SMARCA5 TCEAL9 ATP5MK AK1 NIPSNAP2 AQP4 CFAP276 NME5 NTRK2 ELOB PCSK1N CAPSL DRC9 CIMAP3 PIERCE1 CCN2 ATP5F1B ATP5MC3 NFIX SELENOW AGT STMP1 AKAP9 MT-ND4L TUBA1A CAPS DPYSL2 SPAG16

Column: pone.0306220.s007.xlsx-cluster8-gene
Genes (87): LCK ARHGDIB GZMB CCL5 CD96 CNOT6L MT-ND6 CD7 SH3BGRL3 IRF1 ANXA1 IL2RG GZMH PTPRC IKZF1 EMB ARL4C ZC3HAV1 CD3D YPEL5 CD48 KLRB1 LSP1 TNFAIP3 EZR BTG1 NKG7 DUSP2 LTB CD2 RORA JUND NCOR2 HLA-C PRF1 RHOH RPL34 SPOCK2 CD3G RUNX3 HLA-A GNLY TENT5C RAC2 BIRC3 GZMA HCST TSC22D3 MBNL1 LEPROTL1 ISG20 HLA-B STK4 CST7 AHNAK HLA-E APOBEC3G HLA-F CORO1A CD3E PPP2R5C ZFP36L2 TXNIP CDC42SE2 ELF1 CTSW CYTIP CLEC2D LIMD2 CREM WIPF1 ETS1 CD69 IL7R B2M SYNE2 CD52 GIMAP7 S100A4 IL32 IKZF3 ACAP1 STK17B RPS29 LCP1 RGCC CXCR4

Column: pone.0306220.s007.xlsx-cluster9-gene
Genes (99): CLU GJA1 IGFBP7 FBLN1 CHI3L1 LUM ITGB8 CCN1 HEY1 FABP7 TNFRSF12A NFIA FN1 SLC1A2 ANXA1 AGT COL6A1 SOX2 CTHRC1 CPE MT2A CST3 EFEMP1 PDPN EDNRB COL1A2 FRZB F3 C1R TAGLN COL6A2 PTPRZ1 TUBB2B NTRK2 NES MT1X CALD1 CSPG5 BEX3 BAALC GPM6B RGMA PMP2 SDC3 PTN ATP1A2 BCAN SEC61G COL3A1 TIMP1 PON2 GAP43 IGFBP5 TNC MAGED1 SPARCL1 MAP1B DCLK2 VIM SPARC NCAN TTYH1 THBS2 ID4 RCAN1 CNN3 DCN DDR1 GATM PEA15 TSPAN3 ZBTB20 NRCAM ID3 SLC1A3 NR2F1 AEBP1 NNMT TIMP3 GFAP SYNM SOX9 DTNA ITM2C CCDC80 HOPX SCG3 AQP4 MT3 COL1A1 ATP1B2 RAMP1 GPM6A APOD RARRES2 C1S FHL1 IGFBP2 DPYSL3

Column: pone.0306220.s007.xlsx-cluster10-gene
Genes (98): ADGRF5 NPDC1 NHERF2 ACVRL1 SPARCL1 TIMP3 FKBP1A HYAL2 CYYR1 ITGA6 RAMP3 ADGRL4 TSC22D1 ABCG2 ITM2A CXCL12 VWA1 TGM2 MGST2 EMCN ARHGAP29 GDF15 IFI27 VAMP5 ADAMTS1 ID3 SPRY1 RAMP2 ID1 ICAM2 CRIP2 PODXL SPARC APOLD1 CAVIN3 IL32 GNG11 ANGPT2 PTPRB CD59 CCDC85B HLA-E PLVAP CLDN5 INSR FLT1 STC1 IGFBP3 CAVIN1 VWF CD93 SPTBN1 PECAM1 TIE1 SLC38A5 TM4SF18 NOTCH4 GIMAP7 ROBO4 PRSS23 TMEM204 ABCB1 CDH5 DIPK2B SEC14L1 WWTR1 CCN2 SLC7A5 ESAM SLC2A1 LMO2 DUSP6 RHOC ABLIM1 CD34 PALMD ENG SOX18 HSPG2 RGCC EPAS1 FCN3 ESM1 COL4A1 CALCRL EGFL7 SPOCK2 A2M CA2 APLN MFSD2A HEG1 IGFBP7 CLEC14A EDN1 TCF4 MYL12A COL4A2

Column: pone.0306220.s007.xlsx-cluster11-gene
Genes (96): JMJD1C ILF3 NUFIP2 KMT2A QKI CAND1 CPSF6 NKTR RBM6 KMT2C CCDC14 BCAN MAP4K4 SRSF11 CHORDC1 CHD7 ARHGAP21 SF1 HNRNPU TIAL1 TAOK3 ALCAM POGZ RBM25 SKIL NASP ZBTB20 SORL1 CDK12 TCF4 TTYH1 ATF7IP PNN PTPRZ1 MARK3 GDI1 USP11 CCT2 MSI2 PRRC2A KIF1B TMEM165 VPS13C CELF2 CCNL2 SYNE2 ZNF207 KHSRP BIRC6 SLC44A1 PNISR KDM5A PTMS RBPJ TUT4 GSTA4 EIF4G3 LUC7L RBBP6 SNRNP70 SUGP2 WSB1 TCF12 UBE3A TTC3 SFPQ SPAG9 CS DDX17 FUBP1 CTNND1 CCAR1 ZNF638 RBM5 ZRANB2 TCERG1 SRRM2 TNRC6A NFIX DHX15 HNRNPH1 WAC SPTAN1 PTK2 SRSF4 CMC2 ADD1 FUS MDM4 MACF1 BPTF LUC7L3 SETD5 ARID1A TAOK1 SOX2

Column: pone.0306220.s007.xlsx-cluster12-gene
Genes (95): C5AR1 MXD1 NCF2 FPR1 TAGAP MBOAT7 ACSL1 WAS G0S2 YPEL3 SLC2A3 LCP1 HCLS1 SPI1 SLC25A37 CDC42EP3 KDM6B LYN VASP RGS2 RAC2 FGR CMTM2 AQP9 BTG2 CLEC4E CSF3R SELL NIBAN1 BASP1 TREM1 OSM SLA CXCR2 S100A8 EVI2B PTGS2 CXCL1 HLA-E MCL1 PROK2 MNDA ADM CXCR1 CEBPB SAT1 HCAR2 S100A9 TXNIP HLA-C NAMPT RNF19B CXCL8 PLAUR GCA CTSS SAMSN1 S100A12 R3HDM4 RNF149 SERPINA1 SRGN ALOX5AP VNN2 TRIB1 LITAF IL1R2 IFITM2 SMAP2 IVNS1ABP MYO1F ITGAX PLEK BCL2A1 FFAR2 TMEM154 PTPRC YPEL5 SDCBP ALPL DUSP1 PHACTR1 CD55 MME PTPRE SMCHD1 XPO6 ADAM8 FCGR3B GLUL RIPOR2 SOD2 ZYX FYB1 PPIF
